Paper: PMC10876312 (part 3 of 3)
Source: Rummagene, which extracts columns of genes from supplementary tables. Genes are given as human symbols even where the study used another organism, and not in the table's order.

Column: 6668017.f7.txt--ext_gene
Genes (2100): ABCA1, ABCA12, ABCA6, ABCA9, ABCC4, ABCC8, ABCC9, ABCD2, ABCF2-H2BK1, ABCG5, ABCG8, ABI3BP, ABTB3, ACACB, ACAP2, ACER2, ACSM2B, ACTR3, ACVR2B, ADAM12, ADAM22, ADAM32, ADAMTS12, ADAMTS15, ADAMTS16, ADAMTS17, ADAMTS3, ADAMTS4, ADAMTS7, ADAMTSL3, ADARB1, ADARB2, ADCY7, ADCY9, ADD2, ADD3, ADGRG5, ADGRG6, ADH1B, ADH4, AFAP1L2, AFF1, AFF3, AFF4, AFG2A, AGAP5, AGAP9, AGBL1, AGBL4, AGL, AGMAT, AGO1, AGO2, AGPAT4, AHDC1, AHR, AKAP11, AKAP5, AKAP6, AKT2, AKT3, ALDH8A1, ALKBH8, AMER1, AMOTL1, ANGPT2, ANK3, ANKH, ANKIB1, ANKLE1, ANKRD13B, ANKRD27, ANKRD30BL, ANKRD33B, ANKRD36B, ANKRD44, ANKRD46, ANKRD50, ANKRD60, ANLN, AOX1, AP1AR, AP1G1, AP3M1, AP4E1, APC, APELA, APLF, APOF, APPL1, ARAP2, ARB2A, ARGFX, ARHGAP11A, ARHGAP19, ARHGAP20, ARHGAP24, ARHGAP28, ARHGAP31, ARHGAP33, ARHGAP6, ARHGEF10, ARHGEF12, ARHGEF6, ARID4B, ARK2C, ARL10, ARL15, ARNT, ARNT2, ARPC4-TTLL3, ARSJ, ARSL, ASAP1, ASAP2, ASB14, ASB16, ASB2, ASH1L, ASPA, ASTN2, ASXL1, ASXL2, ATAD2, ATAD2B, ATAD5, ATE1, ATF7IP, ATG2B, ATM, ATP10D, ATP11A, ATP1B2, ATP8A1, ATP8A2, ATP8B2, ATP8B3, ATP9B, ATRX, ATXN7, B3GAT1, B4GALNT2, BACE1, BACH1, BACH2, BANK1, BARD1, BBX, BCDIN3D, BCL11B, BCL2, BCLAF1, BDP1, BEAN1, BEND6, BHLHE41, BICC1, BICD1, BICRAL, BIRC6, BIVM, BLK, BLM, BLOC1S6, BLTP1, BMP2K, BMP6, BMP8A, BNC1, BNC2, BOD1L1, BPTF, BRAF, BRCA1, BRCA2, BRWD1, BRWD3, BSN, BTAF1, BTBD8, BTBD9, BTNL9, C10orf88, C13orf42, C13orf46, C3orf70, C4orf17, C5, C5orf34, CA2, CABP4, CACNA1D, CACNA1F, CACNA1I, CACNA2D1, CACNA2D4, CACNB2, CACNG5, CALB1, CALD1, CAMK2B, CAMK4, CAMSAP1, CAMSAP2, CARF, CARMIL2, CARNMT1, CARS1, CASD1, CASP2, CASP8AP2, CASR, CATSPERH, CBFA2T3, CBL, CBS, CBX5, CCDC102B, CCDC125, CCDC14, CCDC141, CCDC144A, CCDC158, CCDC169, CCDC18, CCDC30, CCDC50, CCDC66, CCDC68, CCDC7, CCDC88A, CCDC93, CCDC9B, CCHCR1, CCL24, CCN4, CCND2, CCNE2, CCNF, CCNT1, CCR4, CCR6, CCSER1, CCSER2, CD180, CD1C, CD207, CD209, CD22, CD226, CD248, CD27, CD34, CD3G, CD6, CD79A, CD84, CD96, CDC14A, CDC25A, CDC40, CDC6, CDH12, CDH17, CDH6, CDH7, CDK12, CDK14, CDK17, CDK19, CDK5R1, CDK6, CDKAL1, CDKL5, CDON, CDYL, CDYL2, CELF2, CELF4, CELSR3, CENPE, CENPF, CENPI, CENPK, CENPL, CENPN, CENPO, CEP128, CEP135, CEP152, CEP170, CEP250, CEP295, CEP350, CEP44, CEP55, CEP57L1, CEP85L, CEP97, CERK, CETP, CFAP418, CFAP44, CFAP54, CFAP97, CFAP97D1, CHD9, CHIC1, CHML, CHRM3, CHST5, CIITA, CIP2A, CIROZ, CKAP2, CKAP2L, CKAP5, CLASP1, CLASP2, CLCN4, CLCN5, CLEC17A, CLEC2D, CLIP3, CLNK, CLOCK, CLSPN, CLSTN2, CNKSR2, CNOT4, CNOT6L, CNR2, CNTN3, CNTNAP2, CNTRL, COBLL1, COCH, COG5, COL19A1, COL1A1, COL1A2, COL24A1, COL27A1, COL3A1, COL4A4, COL4A5, COL5A1, COL5A2, COL5A3, COL6A2, COL6A3, COL8A1, COLQ, CORIN, CPAP, CPB2, CPEB3, CPEB4, CPLANE1, CPNE3, CPNE5, CPSF2, CR1, CRACD, CRAMP1, CRB1, CREB1, CREBBP, CREBRF, CRLF2, CRLF3, CROCC, CRPPA, CRTAM, CRYBG1, CRYBG3, CSKMT, CSMD3, CSNK1G3, CSPG4, CTAGE4, CTC1, CTDSPL2, CTLA4, CTNNA3, CTTNBP2, CUBN, CUL5, CYB5R5, CYP1A2, CYP27B1, CYP2C19, CYP3A5, CYP4F8, CYP7B1, CYP8B1, CYSLTR1, DACT3, DAPK1, DARS2, DBF4, DBT, DCAF16, DCAF17, DCDC1, DCHS1, DCHS2, DCLK1, DCLK2, DCUN1D1, DCUN1D3, DCUN1D4, DDHD1, DDHD2, DDI2, DDIAS, DDR2, DDX11, DDX3Y, DDX43, DDX6, DENND11, DENND1B, DENND2A, DENND3, DENND5B, DENND6A, DEPDC4, DGKB, DGKD, DGKE, DGKG, DGKH, DHODH, DHTKD1, DICER1, DIP2B, DIPK2B, DIS3, DISC1, DISP2, DIXDC1, DLG2, DLGAP3, DLGAP5, DLX3, DMD, DMTF1, DMXL1, DNA2, DNAH3, DNAJC10, DNAJC13, DNAJC24, DNAJC6, DNM1L, DNMT3A, DOCK10, DOCK2, DOCK3, DOCK4, DOCK5, DOCK8, DOCK9, DPP4, DPP6, DPPA4, DPY19L3, DPYSL2, DRAXIN, DTL, DTX1, DUSP19, DZIP1L, E2F7, EBF1, ECT2L, EEA1, EEIG2, EFCAB13, EFCAB3, EFCAB5, EFNA2, EFR3A, EFR3B, EID3, EIF5A2, ELAPOR2, ELF1, ELK4, ELMO1, EML1, ENAM, ENGASE, ENPP1, ENPP6, ENTPD1, EOMES, EP300, EPB41, EPB41L2, EPB41L4A, EPC2, EPG5, EPHA6, EPHA7, EPS15, ERC1, ERCC4, ERCC6, ERCC6L, ERCC8, ERFL, ERP27, ERVH48-1, ERVV-2, ESCO2, ESPL1, ESR1, ESR2, ETS1, ETV1, ETV4, EVC, EVC2, EVI5, EXOC5, EXOC6B, EYS, F13A1, F2RL2, F2RL3, FADS3, FAM114A2, FAM117B, FAM13B, FAM227A, FAM241A, FAM76B, FAN1, FANCD2, FANCM, FBLN2, FBN2, FBXO38, FBXO40, FBXO41, FBXO46, FBXW12, FBXW7, FBXW8, FCHO2, FCHSD2, FCRL3, FCRL5, FCRL6, FER, FER1L6, FERRY3, FFAR1, FFAR4, FGD1, FGD4, FGD6, FGF23, FGF5, FIGNL1, FKBP14, FKTN, FLACC1, FLI1, FLT4, FMN1, FMNL3, FNBP4, FNIP1, FNIP2, FOCAD, FOXH1, FOXL2NB, FOXN1, FOXN2, FOXN3, FOXO3B, FOXP1, FOXP3, FPGT-TNNI3K, FRAS1, FREM2, FRMD4A, FRMD6, FRRS1, FRRS1L, FRS2, FRYL, FSBP, FSD2, FSIP2, FSTL4, FTO, FUT8, FZD10, G2E3, G3BP1, G3BP2, GAB1, GAB3, GABBR2, GABPB2, GABRB2, GABRB3, GABRG2, GABRR2, GADL1, GALNT17, GAN, GAREM2, GARNL3, GARRE1, GAS2L3, GASK1A, GATM, GCN1, GCNT2, GCOM1, GCSAM, GCSAML, GDAP1, GDAP2, GDNF, GDPGP1, GEM, GEMIN5, GEN1, GFAP, GFI1, GFRA1, GGA2, GIGYF2, GINS1, GINS4, GJC1, GLCCI1, GLI2, GLI3, GLS, GNAT1, GNL3L, GOLGA2, GOLGA6L4, GOLGA6L9, GOLGA8A, GOLGA8B, GOLGA8H, GOLGA8N, GOLGA8R, GOLIM4, GPATCH2L, GPATCH8, GPC2, GPR119, GPR137C, GPR161, GPR174, GPR18, GPR75, GPR82, GPR85, GPRASP1, GPRIN3, GRAP, GREM1, GREP1, GRIN3A, GRK3, GRM2, GRM4, GRM6, GRM7, GSDMA, GSTCD, GTSE1, GUCY1A1, GUCY2C, GUCY2F, GXYLT2, H2AC17, H2AC20, H2AC8, H2BC11, H2BC15, H2BC18, H2BC26, H2BC4, H2BC6, H2BC8, H2BC9, H3C10, H3C13, H3C4, H3C6, H4C12, H4C14, H4C15, H4C4, H4C8, HACE1, HAP1, HAPLN4, HASPIN, HAUS3, HAVCR1, HCAR1, HDAC4, HDAC9, HDX, HEATR1, HEATR5B, HECW2, HELLS, HELZ, HEPACAM, HERC1, HERC3, HERC4, HIF1A, HIF3A, HIPK2, HIPK3, HJURP, HLA-DPA1, HLA-DPB1, HLA-DQA1, HLCS, HLTF, HMG20A, HMMR, HNF4A, HNRNPH1, HOOK3, HP1BP3, HPS5, HR, HRH4, HS3ST2, HTRA4, HTT, HUNK, HYCC1, HYDIN, ICE1, IFNLR1, IGF1R, IGF2BP3, IGFL4, IGHMBP2, IGLL5, IKZF1, IKZF2, IKZF3, IKZF5, IL12RB1, IL12RB2, IL16, IL17RD, IL17REL, IL7R, ILDR2, IMPG2, INCENP, INMT, INO80D, INPP4A, INPP4B, INPP5B, INPP5D, INSYN2B, INTS2, INTS6, INVS, IPCEF1, IPO7, IQCE, IQCM, IQGAP3, IRAG2, IREB2, IRF4, ITCH, ITGA1, ITGA10, ITGA4, ITGA7, ITGB3, ITIH6, ITK, ITPR1, ITPR2, IZUMO1, JADE2, JADE3, JAKMIP1, JAM3, JCAD, JMJD7-PLA2G4B, JPH1, JPH2, KANSL1, KANSL1L, KANSL3, KAT2B, KAT6A, KAT6B, KATNAL1, KBTBD8, KCNA3, KCNAB3, KCNE4, KCNG4, KCNJ2, KCNJ3, KCNK12, KCNK2, KCNK3, KCNQ3, KCNQ5, KCNV1, KCP, KCTD16, KDM4C, KDM5D, KEL, KIAA0586, KIAA0825, KIAA1217, KIAA1328, KIAA1549L, KIAA1586, KIF14, KIF16B, KIF18A, KIF20A, KIF20B, KIF21B, KIF23, KIF26B, KIF27, KIF2C, KIF4A, KIF5C, KIFC1, KLB, KLF12, KLF13, KLF7, KLHDC1, KLHL14, KLHL20, KLHL24, KLHL28, KLHL3, KLHL32, KLHL33, KMT2A, KMT2C, KMT2D, KMT5B, KNL1, KNTC1, KPNA1, KPNA5, KRIT1, KRT2, KRT86, KSR1, KY, L3MBTL1, L3MBTL3, L3MBTL4, LAMA1, LARP4, LASP1NB, LATS1, LAX1, LCK, LCMT2, LCOR, LDAF1, LDAH, LDB3, LDLRAD4, LEF1, LEMD3, LENG8, LGR6, LGSN, LIG1, LIG3, LIMD1, LIN28A, LINS1, LIPG, LMLN, LMNTD1, LMOD3, LNPEP, LNPK, LOXL2, LPP, LRAT, LRBA, LRCH1, LRCH3, LRP2, LRP6, LRP8, LRRC19, LRRC37A, LRRC37A2, LRRC69, LRRC7, LRRK2, LRRN2, LRRN3, LRRTM2, LRTOMT, LSP1, LTN1, LY9, LZTR1, MAB21L3, MAGEE1, MAGI1, MALT1, MAMDC2, MAN2A1, MAP2, MAP2K4, MAP3K1, MAP3K7CL, MAP4K1, MAP4K5, MAPDA, MAPK1, MAPK8IP3, MAPK9, MAPRE2, MARCHF1, MARCHF8, MAS1, MAST1, MAST3, MATN1, MATR3, MBNL1, MBNL2, MBNL3, MBTD1, MCC, MCF2L2, MCM10, MCM8, MCM9, MDFIC, MDM4, MDN1, MED13, MED13L, MEF2A, MEF2C, MEIOC, METTL14, METTL24, METTL8, METTL9, MGA, MGAT5, MIB1, MICAL2, MICAL3, MICU3, MID1, MIDEAS, MIER1, MIER3, MIS18BP1, MITF, MKI67, MLLT10, MLLT6, MMP24, MMS22L, MOB1B, MOB3B, MORC4, MPPED1, MRC1, MRE11, MROH9, MRTFB, MS4A14, MS4A2, MSX1, MTCL2, MTMR4, MTNAP1, MTR, MTTP, MTUS2, MUC2, MUC3A, MUC6, MXRA5, MYBL1, MYH10, MYH11, MYH15, MYH7, MYH7B, MYLK, MYLK3, MYLK4, MYO15A, MYO16, MYO19, MYO5A, MYO9A, MYOM3, MYSM1, MYT1L, N4BP2, NAA25, NAALADL2, NAB1, NACAD, NAGS, NANOG, NAP1L2, NAPEPLD, NAV1, NAV2, NAV3, NBEA, NBEAL1, NBPF1, NBPF10, NBPF11, NBPF12, NBPF14, NBPF15, NBPF19, NBPF26, NBPF3, NBPF8, NBPF9, NCALD, NCAM1, NCAPD2, NCAPG, NCKAP1L, NCOA2, NCR3LG1, NDE1, NECTIN3, NEDD1, NEDD4, NEFH, NEK4, NEK7, NEU3, NEUROD1, NEXMIF, NFAT5, NFATC2, NFILZ, NHS, NHSL2, NIBAN3, NID1, NIN, NKAIN3, NKD1, NKTR, NLGN4Y, NLRC3, NMNAT2, NMNAT3, NOC3L, NOL9, NOS1, NOS1AP, NOTCH2, NOTCH2NLB, NOTCH2NLC, NOX5, NPAP1, NPAT, NPFFR1, NPIPB13, NPIPB2, NPIPB4, NPIPB7, NR2C2, NR3C1, NR3C2, NRIP1, NRIP2, NRXN3, NSD1, NSD2, NT5C1A, NTRK3, NUAK1, NUBPL, NUGGC, NUP210, NUP43, NUP58, NUTM2B, NUTM2G, NWD1, NXNL2, NXPE3, OBSCN, OCA2, OCLN, OGT, OLFML1, OMD, OPHN1, OPRD1, OPRM1, OR10G3, OR10H1, OR10H5, OR10K1, OR14J1, OR1A1, OR1I1, OR1M1, OR2AG1, OR2AT4, OR2G6, OR2L2, OR2M4, OR2T12, OR2V2, OR4D1, OR4D9, OR4E1, OR4F17, OR4K17, OR52K1, OR56A1, OR5A1, OR5AN1, OR5AS1, OR5AU1, OR5H14, OR6C74, OR7A17, OR7G2, OR8A1, OR8G1, ORC1, OSBPL10, OSBPL8, OTOF, OTUD3, OTUD4, OTUD6B, OTULIN, P2RY10, PAK3, PALM2AKAP2, PALS2, PANK3, PAPOLG, PAPPA, PAPPA2, PAQR9, PARD3B, PARP11, PARP15, PAX8, PBRM1, PCDH12, PCDH9, PCDHA10, PCDHA4, PCDHA9, PCDHB10, PCDHB11, PCDHB15, PCDHB16, PCDHB4, PCDHB9, PCDHGA10, PCDHGA6, PCDHGA8, PCDHGA9, PCDHGB6, PCLO, PCSK5, PDE11A, PDE12, PDE1B, PDE1C, PDE3A, PDE3B, PDE4D, PDE5A, PDE6A, PDE7A, PDGFA, PDGFD, PDK1, PDPK1, PDS5A, PDS5B, PDZD7, PDZD8, PEAK1, PER3, PFAS, PGAP1, PGBD5, PGGT1B, PHACTR2, PHC3, PHF3, PHF6, PHF8, PHLDB1, PHLPP2, PIEZO2, PIGN, PIK3AP1, PIK3C2A, PIK3C2B, PIK3CD, PIK3CG, PIK3R1, PIK3R6, PIKFYVE, PIPOX, PITPNM2, PKD1L1, PKD1L2, PKD1L3, PKD2, PKHD1L1, PKIA, PKNOX2, PLAAT5, PLCD4, PLCG1, PLCG2, PLCXD2, PLD1, PLEKHA2, PLEKHA3, PLEKHG1, PLEKHG5, PLEKHH2, PLEKHM3, PLG, PLGLB2, PLLP, PLXNA3, PLXNC1, PMFBP1, PNMA2, PNMA8C, POFUT3, POGLUT1, POGZ, POLK, POLQ, POLR1A, POLR1B, POLR2J2, POLR2M, POLR3A, POM121C, POPDC1, POTEB3, POTEM, POU5F2, POU6F1, PPARA, PPARGC1A, PPEF2, PPFIBP1, PPFIBP2, PPIP5K1, PPIP5K2, PPM1E, PPM1N, PPP1R10, PPP1R12B, PPP1R16B, PPP2R2B, PPP2R3A, PPP4R4, PPP6R3, PRDM10, PRDM15, PRDM2, PRDM6, PRDM9, PRICKLE1, PRICKLE2, PRIM2, PRKAB2, PRKACB, PRKCA, PRKCB, PRKCH, PRKD3, PROKR2, PRR11, PRR14L, PRRG3, PRRT1B, PRRX1, PRSS53, PRUNE2, PSD3, PSG1, PTAR1, PTBP3, PTCD3, PTCH1, PTCHD1, PTEN, PTGIS, PTPN20, PTPN22, PTPN4, PTPRC, PTPRE, PTPRG, PTPRT, PUM2, PUS7L, PXDN, PYGM, PYGO1, QKI, QSER1, QTRT2, R3HDM1, R3HDM2, RAB11FIP2, RAB30, RAB39A, RAB39B, RAB8B, RABEP1, RACGAP1, RAD18, RAD52, RADX, RALGAPA2, RALGPS2, RANBP17, RAP2A, RAPGEF1, RAPGEF2, RAPGEF4, RAPGEF5, RAPGEF6, RAPH1, RASA2, RASEF, RASGRF1, RASGRF2, RASGRP1, RASGRP3, RASSF2, RASSF8, RB1, RBFOX1, RBL1, RBL2, RBM12B, RBM15, RBM20, RBM33, RBM41, RBMXL1, RBSN, RC3H1, RC3H2, RCSD1, RDH16, RECQL, REL, REST, REV3L, RFFL, RFTN1, RFTN2, RFWD3, RFX3, RFX7, RGPD1, RGPD4, RGPD5, RGPD8, RGS9, RHBDD1, RIC1, RICTOR, RIF1, RIMBP3, RIMBP3B, RIMS1, RIMS2, RIMS3, RIMS4, RINL, RNASE10, RNF125, RNF144A, RNF157, RNF169, RNF180, RNGTT, RNPC3, RO60, ROBO1, ROBO2, ROBO3, ROCK2, ROR1, ROR2, RORB, RP1L1, RPAP1, RPGRIP1L, RPS17, RPS6KA5, RPS6KA6, RPS6KC1, RPS9, RREB1, RRM2B, RSKR, RSPH10B2, RSRC1, RUBCN, RXRB, S1PR3, SACK1A, SACS, SAG, SAMD12, SAMD5, SANBR, SASS6, SATL1, SAXO1, SBSPON, SCAI, SCART1, SCML4, SCN2A, SCN2B, SCN3A, SCN9A, SCRG1, SCUBE1, SCUBE2, SCUBE3, SCYL2, SDC3, SDK2, SEC23A, SEC23IP, SECISBP2L, SEL1L, SEMA3A, SEMA3E, SEMA4F, SEMA5A, SEMA5B, SENP1, SENP2, SENP5, SENP7, SEPTIN11, SEPTIN14, SERPINA10, SESN3, SETBP1, SETD5, SFMBT1, SFMBT2, SFT2D2, SFXN1, SGO2, SH2D3C, SH3PXD2A, SH3TC2, SHANK2, SHC3, SHC4, SHCBP1, SHISA9, SHISAL1, SHOX, SHPRH, SHROOM4, SIDT1, SIGLEC6, SIGLEC8, SIN3A, SIN3B, SIPA1L3, SKIL, SLAIN1, SLAMF6, SLC10A7, SLC13A5, SLC14A1, SLC14A2, SLC16A2, SLC16A7, SLC19A3, SLC1A2, SLC1A6, SLC22A15, SLC22A25, SLC24A4, SLC25A18, SLC25A21, SLC25A34, SLC25A40, SLC25A48, SLC26A9, SLC28A2, SLC29A4, SLC2A5, SLC30A10, SLC30A2, SLC30A9, SLC34A3, SLC38A1, SLC39A10, SLC39A14, SLC39A7, SLC3A1, SLC41A2, SLC43A1, SLC44A5, SLC4A1, SLC4A4, SLC4A8, SLC5A12, SLC6A12, SLC6A4, SLC7A14, SLC7A6, SLC8A1, SLC9A2, SLC9A9, SLC9B2, SLC9C2, SLF2, SLFN11, SLFN12L, SLFN14, SLFN5, SLIT3, SLITRK5, SLMAP, SLX4, SMAD4, SMAD5, SMAD9, SMARCAD1, SMC1A, SMC2, SMC5, SMCHD1, SMG1, SMN1, SMN2, SMO, SMOC2, SMURF2, SNAP25, SNED1, SNPH, SNRK, SNX13, SNX19, SNX22, SNX29, SNX30, SOCS7, SORBS1, SOS1, SOX11, SOX5, SP140, SP4, SPARC, SPATA31H1, SPATA6, SPDYE16, SPDYE2, SPDYE5, SPEG, SPG7, SPIB, SPICE1, SPMIP4, SPON1, SPOPL, SPRED3, SPRY3, SPTBN5, SRCAP, SRFBP1, SRGAP1, SRGAP2, SRGAP2B, SRGAP3, SRL, SRMS, SRRM1, SS18L1, SSH1, ST3GAL3, ST6GAL2, STAB2, STAG1, STAG2, STAM, STAMBPL1, STARD4, STARD8, STAT5B, STK17B, STK38L, STK4, STRC, STRIP2, STRN, STRN3, STUM, STX1B, STX7, STXBP4, STXBP5, SULT1B1, SV2A, SV2C, SVEP1, SVOP, SWAP70, SYCP2, SYCP3, SYDE2, SYK, SYN2, SYNE1, SYNE3, SYNRG, SYT13, SYT14, SYT15, TAF1, TAF2, TAF4, TAF4B, TANC2, TAOK1, TAS1R3, TAS2R20, TAS2R4, TBC1D19, TBC1D32, TBC1D3L, TBC1D4, TBC1D5, TBC1D8B, TBCE, TBCK, TBR1, TBX21, TC2N, TCAF2, TCEANC, TCF12, TCF4, TCF7L2, TCHH, TDP1, TDRD12, TEAD1, TECPR1, TECPR2, TEDDM1, TENM4, TENT2, TEP1, TESPA1, TET2, TET3, TEX101, TFAM, TGFB1I1, TGFBR1, THAP6, THAP9, THBS1, THBS2, THBS4, THRB, THSD7A, THY1, TIA1, TIAM2, TIGD1, TIGIT, TIMM23B, TLCD4, TLK1, TLN2, TLR10, TLR6, TLR9, TMC1, TMC2, TMC8, TMEM119, TMEM131L, TMEM154, TMEM182, TMEM209, TMEM212, TMEM236, TMEM269, TMEM272, TMEM45A, TMEM64, TMOD2, TMPO, TMPPE, TMPRSS12, TMSB15B, TNFRSF13B, TNFRSF13C, TNFRSF9, TNIK, TNKS, TNR, TNRC6B, TNRC6C, TNS1, TNS3, TOPBP1, TOX, TPH1, TRABD2A, TRABD2B, TRAF5, TRAK2, TRANK1, TRAPPC3L, TRDMT1, TRHDE, TRIL, TRIM23, TRIM27, TRIM35, TRIM36, TRIM49D1, TRIM61, TRIM66, TRIM71, TRIP11, TRIP12, TRMT2B, TRPC1, TRPC3, TRPM6, TRPM7, TRPS1, TRPV3, TRRAP, TSC1, TSHR, TTBK2, TTC13, TTC24, TTC28, TTC33, TTF2, TTK, TTN, TUBB, TUBGCP3, TUBGCP5, TULP4, TUT4, TVP23C, TXNDC16, TYW1B, UBA6, UBASH3A, UBD, UBN2, UBP1, UBR1, UBR2, UBXN7, UGGT1, UGT8, UHRF1, UHRF2, ULBP3, ULK2, UNC80, UPB1, UQCRHL, USH1G, USH2A, USHBP1, USP13, USP24, USP28, USP33, USP37, USP44, USP45, USP49, USP6, USP9Y, UTP20, UTRN, VAV3, VENTX, VGLL3, VIL1, VPS13B, VPS41, VPS50, VSIG1, VSTM4, VTI1A, VWA5B1, VWA8, WASHC2C, WASHC4, WDFY4, WDPCP, WDR17, WDR3, WDR36, WDR43, WDR48, WDR7, WDR72, WDR74, WDR76, WNK1, WNK3, WNT3, WWC2, WWP1, XG, XKR4, XKR9, XPO4, XRCC2, XRN1, XYLB, XYLT1, YEATS2, YLPM1, YTHDC2, YY1AP1, ZBED2, ZBED6, ZBTB1, ZBTB10, ZBTB12, ZBTB20, ZBTB24, ZBTB25, ZBTB32, ZBTB37, ZBTB38, ZBTB41, ZBTB46, ZBTB8B, ZC3H11D, ZC3H12B, ZC3H12C, ZC3H12D, ZC3H13, ZC3H4, ZCCHC7, ZDHHC11, ZDHHC15, ZDHHC17, ZDHHC2, ZDHHC21, ZFC3H1, ZFHX4, ZFP1, ZFP14, ZFP2, ZFP30, ZFP37, ZFP42, ZFPM2, ZFR2, ZFTA, ZFX, ZGRF1, ZHX3, ZIK1, ZKSCAN1, ZKSCAN7, ZKSCAN8, ZMYM1, ZMYM4, ZNF100, ZNF107, ZNF117, ZNF121, ZNF124, ZNF135, ZNF136, ZNF141, ZNF146, ZNF148, ZNF154, ZNF157, ZNF160, ZNF169, ZNF17, ZNF175, ZNF19, ZNF2, ZNF208, ZNF217, ZNF224, ZNF229, ZNF234, ZNF235, ZNF236, ZNF248, ZNF25, ZNF250, ZNF253, ZNF254, ZNF26, ZNF260, ZNF264, ZNF268, ZNF280B, ZNF280C, ZNF280D, ZNF283, ZNF285, ZNF292, ZNF302, ZNF318, ZNF33B, ZNF345, ZNF347, ZNF354B, ZNF354C, ZNF366, ZNF367, ZNF37A, ZNF382, ZNF383, ZNF385D, ZNF391, ZNF407, ZNF41, ZNF43, ZNF430, ZNF431, ZNF432, ZNF441, ZNF442, ZNF445, ZNF45, ZNF451, ZNF460, ZNF462, ZNF468, ZNF469, ZNF471, ZNF483, ZNF484, ZNF485, ZNF486, ZNF490, ZNF492, ZNF493, ZNF507, ZNF510, ZNF512, ZNF518A, ZNF518B, ZNF519, ZNF525, ZNF527, ZNF528, ZNF529, ZNF532, ZNF534, ZNF540, ZNF543, ZNF546, ZNF548, ZNF550, ZNF551, ZNF557, ZNF562, ZNF565, ZNF569, ZNF587, ZNF589, ZNF594, ZNF595, ZNF609, ZNF611, ZNF615, ZNF618, ZNF619, ZNF623, ZNF624, ZNF626, ZNF641, ZNF648, ZNF66, ZNF660, ZNF665, ZNF667, ZNF674, ZNF675, ZNF678, ZNF681, ZNF699, ZNF70, ZNF704, ZNF708, ZNF713, ZNF714, ZNF718, ZNF721, ZNF726, ZNF727, ZNF736, ZNF737, ZNF740, ZNF75A, ZNF765, ZNF770, ZNF772, ZNF782, ZNF792, ZNF8, ZNF800, ZNF804A, ZNF805, ZNF808, ZNF81, ZNF816, ZNF835, ZNF841, ZNF85, ZNF850, ZNF860, ZNF862, ZNF90, ZNF91, ZNF93, ZNF99, ZPR1, ZRANB1, ZRANB3, ZSCAN12, ZSCAN20, ZSCAN25, ZSCAN30, ZWILCH, ZZEF1, ZZZ3
